Paper: PMC5409497
Gene lists read by software from the paper's tables and supplementary files (Rummagene). Names were converted to human gene symbols, whatever the organism studied; row order is not kept.

Column: pcbi.1005460.s007.xlsx-Table_S5-Unnamed_1
Caption: is consistent with the expectation that there should be very few genuine binding sites (**S5 Table**)  Summary of mapping statistics.(XLSX)  Click here for additional data file
Genes (33): AGO1, AGO2, AGO3, AGO4, ALKBH5, CAPRIN1, CPSF3, CSTF2, DGCR8, DICER1, EWSR1, FBL, FMR1, FUS, FXR1, FXR2, HNRNPD, IMP3, LIN28A, LIN28B, MOV10, NCBP3, NOP56, NOP58, PUM2, QKI, RBM10, RTCB, TAF15, TENT4B, UPF1, WDR33, ZC3H7B

Column: pcbi.1005460.s010.xlsx-Table_S6-S8_Table_Window_counts_used_in_the_simulation
Caption: Window counts used in the simulation.(XLSX)  Click here for additional data file
Genes (32): AGO1, AGO2, AGO3, AGO4, ALKBH5, CAPRIN1, CPSF3, DGCR8, DICER1, EWSR1, FBL, FMR1, FUS, FXR1, HNRNPD, IMP3, LIN28A, MOV10, NCBP3, NOP56, NOP58, PUM2, QKI, RBM10, RTCB, TENT4B, TNRC6A, TNRC6B, TNRC6C, UPF1, WDR33, ZC3H7B

Column: pcbi.1005460.s003.xlsx-Table_S1-S1_Table_Description_of_the_RBPs_analyzed_in_this_paper
Caption: analyzed along with a brief description from STRING database [32] can be found in **S1 Table**  Description of the RBPs analyzed in this paper.(XLSX)  Click here for additional data file
Genes (35): AGO1, AGO2, AGO3, AGO4, ALKBH5, CAPRIN1, CPSF3, CSTF2, DGCR8, DICER1, DKC1, EWSR1, FBL, FMR1, FUS, FXR1, FXR2, LIN28A, LIN28B, MOV10, NCBP3, NOP56, NOP58, PUM2, QKI, RBM10, RTCB, TAF15, TENT4B, TNRC6A, TNRC6B, TNRC6C, UPF1, WDR33, ZC3H7B

Column: pcbi.1005460.s003.xlsx-Table_S1-Unnamed_1
Caption: analyzed along with a brief description from STRING database [32] can be found in **S1 Table**  Description of the RBPs analyzed in this paper.(XLSX)  Click here for additional data file
Genes (49): AGO1, AGO2, AGO3, AGO4, ALKBH5, CAPRIN1, CPSF1, CPSF2, CPSF3, CPSF4, CPSF6, CPSF7, CSTF2, CSTF2T, DGCR8, DICER1, DKC1, ELAVL1, EWSR1, FBL, FIP1L1, FMR1, FUS, FXR1, FXR2, HNRNPD, IGF2BP1, IGF2BP2, IGF2BP3, LIN28A, LIN28B, MOV10, NCBP3, NOP56, NOP58, NUDT21, PUM2, QKI, RBM10, RTCB, TAF15, TENT4B, TNRC6A, TNRC6B, TNRC6C, UPF1, WDR33, ZC3H7B, ZFP36
